Source: Rummagene, which extracts columns of genes from supplementary tables. Genes are given as human symbols even where the study used another organism, and not in the table's order.

Genes (5): ACOX1 AKR1C1 AKR1C2 AKR1C3 NQO1
Column: v1.xml-Table_1-Unnamed_0

Paper: PMC9703362
